Gene lists read by software from the paper's tables and supplementary files (Rummagene). Names were converted to human gene symbols, whatever the organism studied; row order is not kept.

Genes (94): ABCA1, ABCD1, ABCG5, ABCG8, ACAD8, ACADM, ACADVL, ACTN4, AGL, AKT2, ALMS1, ANGPTL3, APOA1, APOA5, APOB, APOC2, APOC3, APOE, APTX, AR, BSCL2, CAV1, CAVIN1, CCT5, CETP, CPT1A, CPT2, DHCR24, DHCR7, DYRK1B, EBP, ETFA, ETFB, ETFDH, FBN1, FECH, FOS, G6PC1, GBA1, GHR, GM2A, GNPTG, HADHA, HEXA, HEXB, HMBS, HMGCL, JAG1, KCNJ1, LBR, LCAT, LDLRAP1, LIPE, LMNA, LPL, MCOLN1, MTTP, MYO5A, NPC2, NPHS1, NPHS2, OCRL, PCSK9, PEX1, PEX12, PEX16, PEX19, PEX2, PEX5, PEX7, PHKA2, PHKG2, PHYH, PLIN1, PNPLA2, POLD1, PPARG, PPP1R3A, PRF1, PSAP, PSMB8, RAB27A, RAI1, SAR1B, SC5D, SLC12A1, SLC25A13, SMPD1, STX11, STXBP2, TFG, UBR1, UNC13D, XIAP
Column: supp_gkw462_nar-00867-n-2016-File010.xlsx-Table_S1-Supplementary_Table_S1_Lipid_anomaly_genes_and_overlapped_signaling_hubs_and_sensors_enzymes
Caption: SUPPLEMENTARY DATA

Genes (98): ACTN1, AKAP13, APOA2, AR, ATF2, ATM, BCL2, BCL6, BRD8, CALM2, CARM1, CASP8, CCND1, CD36, CDC42, CDK11B, CDK19, CDK5, CDK7, CEBPB, CHUK, CNOT1, COPS5, COPS6, CSK, DDX24, DUT, DYNLL1, E2F1, EDF1, ERCC3, ESR1, ETV1, F2, FUS, GAB1, GADD45A, GFAP, HAND2, HCFC1, HDAC7, HDAC8, HIPK2, HMGN1, HMGN2, HRAS, HSPA8, HTT, IKBKB, IKBKG, ITGB5, JUND, KAT5, LCK, LPL, LYN, MED10, MED25, MGMT, MYLK, NEDD1, NFKB1, NPAS2, NR3C1, NUP98, PAK2, PEBP1, PIK3R1, PLIN1, PML, PPP2R1A, PRKCE, PRKD1, PTGES3, PTK2, PTPN11, RAC1, RACK1, SETDB1, SIN3B, SMAD2, SNW1, SOS1, SPEN, SPTAN1, STAT3, SYK, SYN1, TGS1, THRAP3, TIAM1, TRIM28, TUBB, UBE2I, WT1, XPO1, YWHAE, YWHAQ
Column: supp_gkw462_nar-00867-n-2016-File010.xlsx-Table_S3-Supplementary_Table_S3_Liver-specific_signaling_hubs_and_their_overlap_to_liver_phenotype_genes
Caption: SUPPLEMENTARY DATA

Genes (197): ABL1, ACTB, ACTL6A, ACTN1, ACTN2, AHR, AKAP13, AKT1, APBB1, APOA1, APOA2, AR, ARHGAP32, ARNT, ASCC3, ASH2L, ATXN1, ATXN2, BCL2, BCL6, BRCA1, BRD8, CALM2, CARM1, CASP8, CBL, CCNB1, CCNC, CDC45, CDCP1, CDK11B, CDK19, CDK7, CDK8, CEBPB, CHD9, CIC, CLK3, CNOT1, COPS5, COPS6, CREB1, CSNK2A2, CST3, CTSL, CYP1A1, DDB2, DDX5, DNM1, DUT, E2F1, EDF1, EEF1A1, ESR1, ESR2, EWSR1, F2R, FABP1, FKBP4, FN1, FOXM1, FOXO1, GADD45A, GFAP, GMEB2, GRB2, HDAC11, HDAC7, HELZ, HIF1A, HMGA1, HNRNPU, HSP90AB1, HSPA4, HSPA8, HTT, ITGA2B, ITGAV, ITGB2, ITGB3, ITGB4, KLK3, KMT2B, KRT14, LCK, LEF1, LEP, LRPAP1, LUC7L2, MAPK14, MED10, MED11, MED12, MED13, MED13L, MED14, MED15, MED16, MED17, MED18, MED20, MED21, MED22, MED23, MED25, MED26, MED27, MED29, MED30, MED31, MED4, MED6, MED7, MED8, MED9, MEIS1, MYOD1, NCOA3, NCOA4, NFKB1, NPAS2, NPHS1, NR0B2, NR1H3, NR3C1, NR4A1, NUCLEOLIN, NUFIP2, NUMA1, OGDH, PARP1, PBXIP1, PLIN1, POLR2A, PPP2CA, PPP2R1A, PRKCA, PRKCE, PRKDC, PSMC3, PTEN, PTK2, PTPN11, PXN, RAC1, RAF1, RANBP9, RARA, RBM33, RELA, RLF, RORA, SCP2, SET, SGK1, SHC1, SIN3A, SLC2A4, SMAD1, SMAD2, SMAD4, SMAD9, SMARCA4, SMARCB1, SMARCD1, SMARCD3, SMARCE1, SP3, SPEN, SPTAN1, SREBF1, SUMO2, TAL1, TBP, TCF7L1, TCF7L2, TGS1, THRA, THRAP3, TIAM1, TOLLIP, TP73, TRAF2, TRIM28, TSG101, TSLIG3A, TSR1, TUBB, UBA52, UBC, UBQLN4, USP7, WDR5, XPO1, XRCC5, XRCC6, ZBTB17
Column: supp_gkw462_nar-00867-n-2016-File010.xlsx-Table_S4-Supplementary_Table_S4_Bone_marrow-specific_signaling_hubs_and_their_overlap_to_bone_marrow_phenotype_genes
Caption: SUPPLEMENTARY DATA

Genes (166): ACTB, ACTN1, AHR, APBB1, APOA2, AR, ARHGAP1, ARHGAP32, ASCC3, ASH2L, ATXN1, BRCA1, BRD8, CALM2, CARM1, CASP8, CAV1, CCNB1, CCNC, CDH2, CDK1, CDK11B, CDK19, CDK2, CDK7, CDK8, CEBPA, CEBPB, CHD9, CIC, CLK3, CNOT1, COPS5, COPS6, CREB1, CSNK2A2, CST3, CTNNB1, CYP1A1, DDB2, DDX5, DUT, E2F1, EDF1, EEF1A1, ESR1, ESR2, EWSR1, FN1, FOXM1, FOXO1, GAB2, GADD45A, GFAP, GIT1, GMEB2, HDAC7, HELZ, HIF1A, HNRNPU, HRAS, HSP90AB1, HSPA4, HSPA8, ITGB2, ITGB3, ITGB4, KMT2B, LEF1, LEP, LRPAP1, LYN, MED10, MED11, MED12, MED13, MED13L, MED14, MED15, MED16, MED17, MED18, MED20, MED21, MED22, MED23, MED25, MED26, MED27, MED29, MED30, MED4, MED6, MED7, MED8, MED9, MEIS1, MET, MYOD1, NCOA3, NFKB1, NR1H3, NR3C1, NR4A1, NUFIP2, NUMA1, OGDH, ONECUT1, PARP1, PBXIP1, PEBP1, PLIN1, PNO1, PPP2CA, PRKCZ, PRKDC, PSMC3, PTK2, PTPN11, RAF1, RARA, RBM33, RLF, SET, SETDB1, SHC1, SIN3A, SMAD1, SMAD4, SMAD9, SMARCA4, SMARCE1, SP1, SP3, SPEN, SPTAN1, SREBF1, SREBF2, SRF, SUMO1, SUMO2, TAL1, TBL1X, TCF7L1, TCF7L2, TGM2, TGS1, TIAM1, TOLLIP, TOP1, TP73, TRIB3, TRIM28, TSG101, TSLIG3A, TSR1, U2AF2, UBA52, UBC, USP7, WDR5, XPO1, XRCC5, YWHAE, YWHAG, ZBTB17
Column: supp_gkw462_nar-00867-n-2016-File010.xlsx-Table_S5-Supplementary_Table_S5_Kidney-specific_signaling_hubs_and_their_overlap_to_kidney_phenotype_genes
Caption: SUPPLEMENTARY DATA

Paper: PMC4937331
